Source: Rummagene, which extracts columns of genes from supplementary tables. Genes are given as human symbols even where the study used another organism, and not in the table's order.

Genes (109): SAP30BP, DOCK2, PDCD4, PLEKHA2, DDX20, UBE4B, TSC22D4, ARPP21, PALM2AKAP2, PAK1, GAS2L1, RNF168, ARHGEF6, ATAD5, SBF1, RPS6, TSLIG2, ARAP1, RPL24, RAP1GAP, DDI2, RCSD1, CD2AP, EPB41L2, TBC1D10B, AMPD2, ZFC3H1, SRSF7, VIM, PRKD2, SSB, SACS, EIF3A, ARHGAP30, SYNRG, GATAD2A, CIAPIN1, PPM1H, IQGAP2, MARCKSL1, EML3, PTPN7, WDR62, TPR, NBEAL2, CDK13, CHEK2, KHDRBS1, PTPN1, PHRF1, METTL3, STIM1, EZH2, UBAP1, WDHD1, PPFIA1, SCD, YTHDF2, MBD3, MAP3K2, CKAP2, LUC7L2, TSG101, NUP50, DHCR7, SNX2, ITGB1, ARHGAP45, ETS1, MAP1A, SPN, THOC5, TPI1, SIPA1L1, MYH10, TMEM201, PDLIM2, DCP1B, DSG2, RIF1, PPP2R5D, PRRC2B, BORCS6, CD99, NRDC, NOC3L, LMO7, AGAP2, PHF2, SPAG9, OSBPL11, CARHSP1, PAG1, CDCA5, N4BP1, NCK1, ATAT1, ERBIN, CAMSAP1, HTATSF1, THRAP3, MAPK1, PUM2, MIA2, ANKS1A, PEA15, APBB1IP, NFATC2, ANKRD28
Column: mmc6.xlsx-S5-1-Unnamed_2; mmc3.xlsx-S2-9-Unnamed_2; mmc3.xlsx-S2-10-Unnamed_2
Caption: with 41% of the phosphorylation changes in these proteins mapping to the same site (**Table S5**)  Table S5. Comparison of Phosphorylation Changes Identified in Target T Cells in This Study during Cell-Cell Spread Compared to Cell-free Infection

Genes (80): TBC1D4, VIM, IWS1, DNAJB6, NUFIP2, CFL1, RPL24, GOLGA4, RBM12B, PRKAB1, MARF1, YRDC, SNAP23, MBD3, HSP90AB1, DLGAP5, RCSD1, SIT1, PALLD, ERBIN, TSC1, H1-3, SPN, ELAC2, RAI1, TOP2A, AGAP2, NME1, THRAP3, CHAMP1, CDCA8, NFRKB, ARHGAP19, NCAPG, BIN2, PPFIA1, EDC4, PDCL3, RBM15, H1-2, KIF4A, ARPP21, WDHD1, RBM15B, SKA2, NUDC, NCAPH, RAB7A, HEATR6, AMBRA1, FOXK2, PRRC2C, MIA2, LIMD1, BCLAF1, CDCA7L, RBM17, DOCK7, SASH3, LARP1, DSTN, CENPC, ESYT2, STK10, SF3B1, KIF22, NCKIPSD, STIM1, CENPF, LCK, LCP2, MAP3K20, GRK6, RBM14, SCRIB, MAP1A, RRP15, INCENP, CBX5, ATAD5
Column: mmc4.xlsx-S3-1-Unnamed_2
Caption: (Navarro et al., 2011). Of these, 108 phosphorylation sites were unique to infected cells (**Table S3-1**)  Table S3. Comparison of Overlapping and Unique Phosphoproteins Identified in HIV-Positive Donor T Cells and Target T Cells

Genes (46): WDHD1, DOCK2, MYH10, MIA2, AMPD2, ARAP1, EIF3A, PTPN1, N4BP1, PEA15, VIM, SPN, SPAG9, YTHDF2, RPL24, THRAP3, RCSD1, DHCR7, MAPK1, DCP1B, PAK1, EPB41L2, ETS1, APBB1IP, THOC5, SSB, SACS, PHF2, EML3, EZH2, UBE4B, CHEK2, RIF1, CD99, PPFIA1, ZFC3H1, TPI1, ARPP21, SIPA1L1, SNX2, PRRC2B, NFATC2, ARHGAP30, SAP30BP, LUC7L2, ARHGAP45
Column: mmc4.xlsx-S3-2-Unnamed_2; mmc4.xlsx-S3-4-Unnamed_2

Genes (67): CARHSP1, RPS6, TMEM201, PDCD4, PALM2AKAP2, MARCKSL1, LUC7L2, PDLIM2, CKAP2, LMO7, PHRF1, ANKRD28, KHDRBS1, CIAPIN1, AGAP2, CDCA5, WDR62, PRKD2, NUP50, DOCK2, DDI2, HTATSF1, TSC22D4, ATAD5, PLEKHA2, NFATC2, RNF168, OSBPL11, ARHGEF6, DSG2, CD2AP, RAP1GAP, METTL3, SCD, DDX20, PPM1H, CAMSAP1, NBEAL2, CDK13, MAP1A, GATAD2A, MAP3K2, SRSF7, SYNRG, NRDC, PTPN7, GAS2L1, STIM1, NCK1, TPR, SBF1, ITGB1, TBC1D10B, PUM2, ERBIN, BORCS6, PPP2R5D, PAG1, TSG101, UBAP1, ANKS1A, ATAT1, TSLIG2, IQGAP2, NOC3L, EIF3A, MBD3
Column: mmc4.xlsx-S3-3-Unnamed_2

Genes (73): PIK3CA, GRB2, VAV3, CBL, NFATC3, CARD11, PTPN6, BCL10, MAPK1, AKT1, PPP3CA, AKT3, CD247, SOS1, PPP3CB, NFATC2, KRAS, RHOA, NCK2, PDPK1, PAK2, GSK3B, IKBKG, CD3E, PTPN11, VAV2, IKBKB, MAPK9, FYN, PTPRC, CBLB, HRAS, NFKBIA, MAP2K7, PLCG1, PIK3R5, NFATC1, CD28, RAF1, PIK3CB, PIK3R2, ITK, SOS2, LCK, MAP3K7, NFKBIE, LAT, NCK1, JUN, RELA, PAK4, CDC42, NFKB1, MALT1, CD3G, PIK3CD, PIK3R1, GRAP2, CDK4, MAPK3, VAV1, DLG1, PAK6, MAP2K2, ZAP70, NRAS, PPP3CC, PAK1, AKT2, NFKBIB, CHUK, PIK3CG, PRKCQ
Column: mmc5.xlsx-S4-1-Unnamed_4; mmc5.xlsx-S4-2-Unnamed_4
Caption: and a 30% overlap with Mayya et al. (Mayya et al., 2009) (Figure 2B; **Table S4-2**)  Table S4. Comparison TCR Signaling Proteins Identified in Our Study and Previous Dynamic Phosphoproteomic Studies Using Direct Antibody-Based TCR Stimulation

Genes (966): KBTBD11, TPI1, JPT1, THOC5, NOP58, MYH9, BUB1B, BAZ1B, ZMYM3, ATP6V0A2, ANKRD17, ARHGEF6, NCK1, ARID2, CCNK, DDX24, SIN3A, NELFB, RAB8A, RAMAC, ZMYM4, RPRD1A, PPIL4, ANKRD52, CBL, RBMX2, NCOA5, HTATSF1, RSL1D1, AHCTF1, CORO7, EDC3, NOSIP, PBK, JAKMIP1, CAAP1, RTN4, RSBN1L, CDK7, MAGED2, RRP8, C19orf47, TIMELESS, STK10, PPP1R7, SNAPIN, MED13L, EFHD2, PATL1, PIAS1, KANSL1, OSBP, GOLGA4, PPP1R10, LATS1, LIG1, MPHOSPH8, PRKAR2B, CCDC86, SRA1, KIF23, NCAPD3, OCIAD1, SBF1, ISCU, CEP250, NOC2L, TNRC6C, ARK2N, MGA, H1-5, KIF4A, SPAG9, MAP1A, GIPC1, ARPP21, BMS1, DNAJC2, STAT1, XRCC1, TSC22D4, ATR, SON, DCP1B, TBL3, NUP107, PPFIA1, L3MBTL2, RPL24, ARHGAP19, PARG, NFKB1, CNOT4, PPP1R14B, TASOR2, PAK1, ZEB1, MCRIP1, PPM1H, USP16, RCOR2, NIPBL, NAA10, SNX2, TRIM56, TSSC4, PI4K2A, ADD3, RBM3, MAP4, TASOR, PALM2AKAP2, SSRP1, WRNIP1, TCEA1, TLK1, SF1, STK26, CCDC88C, THYN1, ERBIN, TTK, CHLSN, CUL4A, ALDOC, EIF4ENIF1, HEATR6, SNRNP200, USP10, ZFYVE19, APBB1IP, AATF, GTF2F1, PURB, CEP43, RPL18, AKAP10, WBP11, ANAPC1, DSG2, PGRMC1, RABGGTB, INTS5, CEP76, CDC16, CHAMP1, GCLC, MIDEAS, RNASEH2C, PELP1, HIRA, CUX1, NCBP1, LBR, HP1BP3, SRRT, MDC1, TKT, PEA15, STAT5B, RBM34, TJP2, CDS2, PANK2, CHEK2, HEATR5B, STIM1, ATRX, LCK, MIA2, DPM1, SMC3, CEP350, IRF2BPL, SRSF7, LSM12, DIP2B, ERCC6L, RAP1GAP, H1-4, ZNF609, VRK3, ENO1, BTF3, SNRNP70, RPLP2, AKAP17A, ARID3A, ACACA, MYH10, RANBP2, ESF1, SLAIN2, LARP7, BRAP, TMX2, FIP1L1, NUF2, PUS7, SRFBP1, PRKCQ, BCKDHA, SPEN, PHF3, THEMIS, SNIP1, THOC2, EIF2A, EIF2AK4, UBAP1, NUP98, REXO4, BRD4, RBM15B, ATAD2, SENP7, SIX6, RPUSD2, RPAP1, VCPIP1, DCP2, PHIP, CWC22, DTX3L, CFL1, YTHDF2, HDGF, WAPL, ARID1B, UFD1, MKI67, ATP11B, SRCAP, TXLNA, NCBP3, JADE1, LUC7L2, NUP210, PPP2R5D, TBC1D15, ZYX, CHMP7, SPAG5, PUM2, ESS2, TSLIG2, ZNF148, SACS, WDR26, TCF3, ASF1B, CDC20, EZH2, SLTM, NFATC2, AKAP13, WASF2, ZRANB2, RPS8, NR2C2, RRAGC, CD2AP, WDR62, SNX3, U2SURP, NCAPG, PGM1, FBXL20, STRIP1, PTPN1, PWP1, TOMM70, SGO2, DHX16, NRF1, ITGB1, SSR1, ARHGAP45, CUEDC2, HMGA1, PHRF1, OTUD5, ARHGEF1, ETS1, GTSE1, FOXK2, LAMTOR1, EIF4G3, POLR1G, KCTD5, PAK4, PARD3, SFPQ, ZNF318, TCF20, ZC3H11A, BUD13, DKC1, CNOT12, SRSF9, LEO1, BCAS3, ITSN2, GAS2L1, PECAM1, HNRNPD, HIRIP3, TMPO, DMXL2, KAT7, NUDC, PRKAB1, KHDRBS1, PPP1CA, CHD1, RANBP1, MED13, SCD, EXOC2, PHF2, ATAD5, LAIR1, CCDC124, IGF2R, SMARCC1, SPTBN2, GTPBP1, ARFGEF1, LMNB1, BAZ1A, CLASP1, ACTR8, UBR4, CETN2, KIAA1143, SF3B1, TXLNG, DLGAP5, LCP2, POLD2, PAXX, SAFB2, HMG20A, WDR55, POLA2, PML, RBM6, TFDP1, PCF11, AKAP1, KHSRP, SP100, NOLC1, BMP2K, JMJD1C, UBE4B, RABGAP1, TOP2A, CASKIN2, NUP155, U2AF2, DDX21, PGRMC2, TERF2, DNAJC5, NCAPH, PRKCB, RIOK2, MED1, HNRNPUL1, BUB1, CTR9, AKAP8, CENPB, HELZ, PRKAR2A, ORC6, OSBPL3, ALYREF, CPSF6, SLC4A1AP, CDCA8, FOXK1, PHF10, IRF2BP2, PJA2, LMNB2, HAT1, BAP1, CAD, RLF, YRDC, FKBP3, CAST, CCNL1, THRAP3, DHX29, EIF2B5, IKBKG, ANKRD28, SBNO1, HNRNPDL, LTV1, SSB, MEPCE, EPB41L2, GRK6, ORC2, NBEAL2, ZNF638, HECTD4, HMGCS1, BPTF, NBN, TBC1D10B, ZNF428, CHD3, RPL14, CTNNB1, ARAP1, SUPT5H, PCIF1, TRIM28, RPTOR, TMEM201, WDCP, USO1, IRF2BP1, PDLIM2, AP3B1, PLEKHA2, ARHGAP30, CDCA5, FERMT3, ARHGAP5, FASN, PRPF3, MYEF2, NT5C, PQBP1, SLIRP, RPRD2, SNRPA1, IGF2BP1, TNRC6B, PARN, RBM8A, EIF5B, DUT, CHTOP, XRCC6, DMAP1, ZNF326, TP53BP1, RBM12B, POGZ, NUCLEOLIN, RAD54L2, MAP3K2, SLBP, CD2BP2, C9orf78, PRR11, RBMX, HJURP, CCP110, DDX1, SART1, SDE2, TSG101, RAB7A, MCM2, PSD4, RPS3, PHF8, WDHD1, SNX12, SMARCA5, SPN, HNRNPA2B1, DCUN1D5, C2CD5, NOC3L, ZC3H18, MTMR6, PCNP, ADSL, EIF3A, SKA3, DFFA, GRK2, PDCD5, PPP4R3A, CSTF3, TNFAIP3, CASC3, LSM14A, BAG3, SGPP1, PTDSS2, VDAC2, H1-2, ZC3H13, RACGAP1, RCSD1, TTF1, LEMD2, PTPN7, EIF2S2, EML3, KIF2C, MCM6, MAPK1, STIP1, PTPN6, ARID4B, NCKIPSD, CDCA7L, SASH3, CORO1A, POLR2A, CCDC6, SIRT1, LRWD1, EHD1, SKP2, NUP205, VPS26B, TSC1, KMT2A, CHRAC1, TJAP1, RPS6, RBM15, SEC61B, MYCBP2, OSTF1, DLGAP4, SURF6, TOMM34, DDA1, MICALL1, SMYD3, DDX20, CDK13, RNF169, GTF3C2, DPYD, CAPZA2, ELAC2, GSK3B, RRAS2, H1-3, MOCS2, LAS1L, PKN1, DYNC1LI2, DOCK2, USP15, CCDC93, ELAVL1, HDAC7, RBBP6, SCFD1, RRP1, NONO, RAVER1, CLASP2, VIM, MLF2, SLC12A7, PDCL3, MTFR1L, NEK9, TP53RK, DDB2, MPZL1, INTS3, DIDO1, CCT2, DDI2, CDC5L, SAP130, ZFR, LMO7, C1orf52, FBL, TK1, TFIP11, WAC, ARFGAP2, TLN1, FLI1, KLC4, TTC33, METTL3, CHTF18, CD7, HSP90AA1, SKA2, PAG1, DDX51, GRAP2, CENPC, PPP1R9B, SPAST, CHD8, PSMA5, EIF4A3, KNOP1, SCAF1, RSRC2, AMBRA1, MYBBP1A, BAZ2A, EXOC8, KIF22, PSME2, ZBTB7A, PRP4K, ENSA, PALLD, EIF3F, EML4, CCDC9, CARHSP1, MIOS, OTUD4, RPL18A, UNK, RBM17, ZC3H4, PSIP1, DOCK7, ESYT1, VDAC1, POLR2M, RSF1, DNMT3A, TLE4, STMN1, ARHGEF2, THOC1, NSF, MCMBP, SNRPD2, SAP30BP, STK24, MARF1, POU2F1, SNX1, SENP1, LASP1, UNC45A, CBX5, MASTL, ZCRB1, UIMC1, AMPD2, MAP4K5, DNAJB6, RING1, PSMC3, METTL16, CNNM3, GPKOW, CIZ1, SLX9, LUC7L, RBM14, RPL12, NUP50, POLD3, KIFC1, KTN1, PA2G4, SLC29A1, DSTN, CEP152, GAPVD1, GPATCH8, USP39, UBL4A, SMNDC1, ANKLE2, SUMO1, FNBP4, OSBPL11, ANO6, RESF1, PPP4R2, TREX1, NFRKB, UHRF2, ARFGEF2, NSFL1C, NOB1, CDC40, LIG3, KLC2, SATB1, MAP3K20, RFX7, BRAT1, LEMD3, DDX54, MBD3, KPNA6, ALDOA, PSMG1, CCNL2, CAP1, SORBS3, CANX, PGM2L1, MAP1S, SERBP1, TAF7, BRIP1, ZMYM2, WDR33, KDM1A, NKAP, DDX3X, CIAPIN1, MAP4K4, MAVS, EPS15L1, ANKS1A, PRKCD, FKBP15, DPYSL2, ITK, SIT1, PSMA2, SLC16A1, MNAT1, PPP1R18, ZNF687, TRUB1, RPRD1B, SGTA, AGAP2, MAD1L1, SH3KBP1, NFYA, XRN2, RBM5, PRPF40A, CD3E, PGM2, RAI1, FLII, SUPT16H, NUFIP2, UTP18, HSPA4, USP14, SENP3, SYNRG, NF1, EIF4EBP1, BICD2, CNOT2, LRRFIP2, TERF2IP, PHF6, SMARCAD1, L3MBTL3, SNAP23, BRD3, EEF2K, CAMKK2, RAB11FIP1, PGAM1, DENR, NME1, BCL11A, RPS27, STT3B, EEF2, DHX8, ZNHIT6, ATG13, ZNF217, HACD3, VPS4B, BLVRA, MACROH2A1, RRP15, TBC1D4, NMT2, UBE2O, NOP56, CDK2, RIF1, NUP88, NOP2, CD99, ELL, SETD2, USP24, LARP4B, SRP72, EDC4, STARD3NL, SMARCA2, RNF213, COIL, SLC3A2, RBM25, N4BP1, LARP1, TFAP4, COPB2, BCLAF1, CIT, KDM2A, CDK17, SRSF1, PRPSAP1, PCBP1, ZNRF2, PRKD2, CTDSPL2, RPS5, CHEK1, BOD1L1, CXorf38, UTRN, ESYT2, NFKB2, CDYL, CHORDC1, ATAD2B, GFPT1, EIF3J, PHC3, SCAP, USP8, ZNF280C, PHF14, GORASP2, RREB1, LRCH4, TACC3, SP110, BORCS6, NCAPH2, TPR, ZFC3H1, ETV6, PAK1IP1, RNF113A, HEBP2, RNF14, USP36, CTPS1, UBN1, SIPA1L1, PTPRCAP, BCL2L12, NRDC, WDR77, IWS1, NPM1, GPALPP1, SAMD1, GDI2, RRP1B, MIS18BP1, RIC8A, PNKP, PTPRC, IQGAP2, PRPSAP2, DCK, LDHB, RNF168, HMGN1, AFF4, INTS6, TMUB1, NOP14, RPAIN, MTMR3, NIFK, LARP4, MPST, IQGAP1, CTNNBL1, KPNA2, SQSTM1, HNRNPA3, CGN, ALKBH5, ASMTL, INCENP, ARGLU1, HSP90AB1, MARCKSL1, NSUN2, KIF5B, PDLIM1, PTBP1, LRCH1, TBC1D5, PPP6R3, PRKCA, PPP1CB, RNASEH1, OBI1, KRR1, DAXX, VIRMA, PRPF38B, UHRF1, SZRD1, GATAD2A, TAF6L, NHERF1, PRRC2B, BCL9, PLEC, SCRIB, CAMSAP1, UPF3B, ATAT1, MYO18A, PDS5B, FRYL, DYRK1A, PRPF31, HNRNPF, PDCD4, RICTOR, ADNP, RANGAP1, BIN2, ZBTB21, SF3A1, UPF1, DIAPH1, POLR1F, CREBBP, PSMD1, LRCH3, SRRM1, CPSF7, IKBKB, PRRC2C, FTSJ3, CHAF1B, CKAP2, DHCR7, OGFR, MCM7, DDX10, ARHGAP15, RPL4, KIF13B, LIMD1, CENPF, GIGYF2, ARID4A, EP400
Column: mmc3.xlsx-S2-3-Unnamed_2
Caption: showing >1.5-fold change in the abundance of phosphorylation compared to the internal medium-labeled reference (**Table S2**)  Table S2. Curated Qualitative and Quantitative Data for All Four Time Points from Both Phoshoproteome and Proteome Single and Duplicate Experiments

Genes (117): NUDC, PTPN1, NFRKB, ATAD5, KIF4A, RBM15B, SNAP23, RIF1, RCSD1, MAP3K20, EPB41L2, APBB1IP, RAI1, MYH10, RBM17, TOP2A, CDCA7L, INCENP, ESYT2, NME1, EML3, GOLGA4, EIF3A, SPAG9, YTHDF2, RBM12B, PPFIA1, TBC1D4, LARP1, ARPP21, H1-2, MAPK1, FOXK2, SAP30BP, PRRC2B, ARHGAP30, NCAPH, MAP1A, RBM15, CD99, CFL1, SIPA1L1, AGAP2, PRKAB1, CENPC, PAK1, KIF22, EDC4, N4BP1, SKA2, PEA15, YRDC, SIT1, IWS1, NCKIPSD, STIM1, LUC7L2, ARHGAP19, RRP15, H1-3, EZH2, MBD3, CBX5, TPI1, RAB7A, HSP90AB1, THRAP3, DLGAP5, DSTN, HEATR6, SPN, VIM, MARF1, SASH3, GRK6, PHF2, MIA2, AMPD2, LCK, BIN2, RPL24, PDCL3, NUFIP2, DOCK7, BCLAF1, ARHGAP45, CHAMP1, RBM14, DNAJB6, CDCA8, SCRIB, DOCK2, PRRC2C, STK10, NFATC2, PALLD, SF3B1, ZFC3H1, AMBRA1, ARAP1, DHCR7, CENPF, WDHD1, SACS, SSB, LCP2, UBE4B, SNX2, DCP1B, TSC1, NCAPG, LIMD1, THOC5, ETS1, CHEK2, ERBIN, ELAC2
Column: mmc3.xlsx-S2-4-Unnamed_3; mmc3.xlsx-S2-5-Unnamed_2

Genes (1436): CSTF3, C1orf52, GNL3L, PTPN7, UBL4A, GCLC, UBXN1, CHRAC1, ADNP, GRK3, INTS5, PWWP2A, RRAS2, SLC16A1, UTP14A, CLTC, AMPD2, DNAJC17, ZNRD2, OTUD4, NSUN4, ANKRD28, STRBP, PDE3B, CTPS1, PLEKHA5, MIA3, PTPN11, PRKDC, PAXX, REXO4, ZCRB1, CXCR4, ZFR, RPS6KB1, EIF2S2, EIF4B, PRRC2B, SBNO1, WBP11, CHD3, NSUN2, PRPSAP2, PRPSAP1, KPNA6, PAG1, IGHMBP2, RBM6, UTP20, HELZ, ESF1, SCAF1, SMC5, MCRIP1, PRKCQ, ARPP21, LMNB2, SRPK1, ARPP19, SLC1A5, MYBBP1A, OSBP, LCOR, ARHGEF2, TSC1, IKBKB, RREB1, PCNT, ARHGAP45, ATP11C, DOCK2, BCL11A, EIF2B5, REPIN1, SRSF1, AATF, PBRM1, HNRNPUL1, AKT1, GTPBP1, PELP1, TREX1, DCAF1, WDR74, CHD7, EIF4EBP1, CHORDC1, PSPC1, ZFYVE16, ZFP36L2, GDI2, DDX10, ZZEF1, TEX10, EZH2, PTDSS2, UBA6, PI4KB, CHTF18, BSDC1, OSTF1, ASCC3, CTDP1, NRF1, UTP18, PCBP1, TMUB1, ARAP1, VRK3, ARID2, WDR77, ELAVL1, SRCAP, LDHB, LSM14A, EXOSC2, GTF3C2, GORASP2, PCIF1, JAKMIP1, GSTP1, MED13, TMED8, DDX27, WAC, FBXL20, SNRPA1, NIFK, RAB7A, COIL, NR2C2, CDC16, RPUSD2, ARID4A, MNAT1, AGFG1, BABAM1, LDB1, SQSTM1, SCD, NFYA, CBX4, ZBTB21, NMT2, POLR2M, ATRX, DHX8, UBXN7, CNOT2, SLC29A1, PBXIP1, RCOR2, TAOK1, LCP2, PRKAB1, FTH1, SRSF9, ZAP70, TBL3, OGFR, STK39, CCDC14, KHDRBS1, FNBP1L, MAD1L1, BCL2L12, CCNL2, CFAP410, SEC61B, SP100, TBC1D5, ACACA, PI4K2A, STARD3NL, INCENP, CLNS1A, TNRC6C, LDHA, PHF10, NUP205, PANK4, PRP4K, MSL2, SMNDC1, SAP130, MLF2, WAPL, METTL1, PURB, SYNRG, RBMX2, GMIP, IKBKG, C19orf47, CEP43, GYS1, INTS6, JPT1, SLC12A7, EHD1, AIDA, CASC3, PGM2L1, NUF2, ARID3A, PPP4R3A, THOC2, EIF3I, UPF3B, ASMTL, RBM3, TXNRD3, CAT, FIP1L1, CHAF1B, DKC1, PURA, BRIP1, CTNNBL1, SRRT, CHLSN, CTDSPL2, TMSB4X, CENPC, FXR2, WDR7, RRP7A, PARP14, BORCS6, LSM12, NCKIPSD, COPB2, RPL14, SPTY2D1, CNNM3, LUC7L2, EML4, NKAP, CDS2, CORO1A, BCKDHA, CEP250, STIM2, PRRC2C, AKAP13, PARD3, OCIAD1, STK17A, MAP4K4, PUS7, NCAPD3, RPS27, DSTN, ZC3H4, CDC5L, TRAFD1, PRKCB, PKN1, GAS7, ALKBH5, FOXJ3, EIF4ENIF1, ESS2, POLR1F, ANAPC2, SYNE2, STK26, POU2F1, MAPK1, DBN1, DDX1, LRRFIP1, NUP133, PSME2, SEC23IP, CAP1, ORC6, FKBP15, CCDC6, PLEKHA2, IGF2R, TPR, RIF1, UBE4B, HMG20A, WDR48, CCT3, TARS1, ZNF687, NCAPH, STRIP1, BCL9, PRKD2, CC2D1A, PRCC, PA2G4, CENPE, KIFC1, PPM1H, THOP1, CPSF6, TPD52, PBX2, RPRD1A, TFG, RRP1B, HTATSF1, CUL4A, PTPN6, CDK7, TFIP11, RRM1, DENND4A, CGN, ELOA, TRAM1, HEATR6, EEFSEC, RAF1, ZNF609, CDYL, KRR1, CBL, WDHD1, PDCD5, ARK2N, PLAA, MAP4K5, PARP1, PPP1R14B, TMF1, CHD1, SERBP1, RCSD1, MAP1A, MTREX, SAMD4B, RSBN1, DPM1, ACBD3, FTSJ3, ERCC6L, CNOT12, ITPR3, RRP15, MACROH2A1, BRPF1, FANCD2, DNAJB6, YY1, USP15, RAP1GAP, RBM26, EDC3, LEO1, UIMC1, MAP4, DIAPH1, BPTF, AKAP10, TDRD3, PTPN1, POLR1G, GTF3C4, LAMTOR1, UNK, DHX38, EIF3A, NDE1, FUNDC2, CD99, USP36, KLF16, CDCA5, SRSF7, ENAH, UTP11, CCNK, RPS8, ZFP91, SNX3, RBM25, KLF12, NBEAL2, RBM42, DICER1, GRIPAP1, SETDB1, SKP2, SMARCC1, KIF13B, ARFGAP2, DBR1, PSMD1, DLGAP4, PPP1R7, RAD18, CIAPIN1, ZC3H13, SFPQ, JADE3, PLK1, TFDP1, N4BP1, TASOR, KIF2C, CWF19L2, TXLNA, DCTN4, RPL18A, XAF1, TOE1, TONSL, PEX19, DNMT3A, KIAA1143, RACGAP1, CUEDC2, EIF5B, SF3A3, MLH1, HSP90AA1, RBM8A, PCF11, METTL3, MYO18A, KIF4A, DDX41, CDC20, DYNC1LI2, NCOA5, LASP1, STK24, DCP2, PFDN5, RBM14, GIPC1, MIDEAS, ZNF22, EIF3J, ARHGAP15, RBM17, SNX2, SIPA1L1, TUT4, PRKAA1, DLGAP5, UFD1, LAIR1, EEF1AKMT2, EXOC8, CD3E, DDX55, CLASP2, PSD4, KLF13, PML, DDX24, MARF1, ANKRD52, CCDC9, ARFIP1, KDM2B, SPEN, PLCL2, PPP1CB, SATB1, PPP1CA, MCM2, UBE2J1, WDR62, DNAJC1, ELAC2, WDR55, C17orf75, ILF3, RBBP6, RAMAC, ATP11B, MED24, NAGK, EMB, PIAS1, TBC1D9B, LARP1B, ATR, CACTIN, BRAP, VDAC1, TCP1, MAP3K20, RPL7, UBN1, LBR, PBK, AHCTF1, NME1, RPS29, NPM1, DHCR7, SEC31A, BRD7, ZNF579, PAK1IP1, THYN1, TXLNG, ZNF638, CAPG, POM121, FNBP4, RNF181, RNASEH1, MDC1, SMC2, CHTOP, PEA15, SNRPD2, DDX54, FRYL, PHRF1, SPIN1, ITGB1, PRPF40A, TSLIG2, SAMD1, ATG13, MAFK, TPI1, ISCU, CAMSAP1, KHSRP, SUPT7L, VIRMA, TLK1, SKA2, C2CD5, TP53I11, PHF14, DDB2, CAD, C5orf24, SPAST, SENP3, DPYD, RFX3, U2AF2, TFAM, SBF1, SPR, TRIM28, PTGES3, RNF213, LMNB1, PLEKHF2, RING1, WDCP, SNAP23, ZNF217, PNKP, UCKL1, RANBP1, NUP98, IREB2, TJP2, PPP1R18, CLASP1, TK1, DCTN2, TLE4, PGM2, OTUD5, SRSF8, FBXO4, PDS5B, RPL17, PTBP1, ZFC3H1, TDRD7, PSMA6, EHBP1L1, PIK3R4, DUT, BTF3, STAT1, XRCC1, CETN2, DDX42, MEX3A, RB1CC1, FYTTD1, AIFM1, RPS5, CNOT4, HDGF, BRD4, FOXK1, SAMSN1, SSR1, CAAP1, BICD1, EDC4, GTF2F1, GRAP2, TERF2, EIF5, THOC1, AKAP9, CCDC97, LAS1L, ARHGEF1, ZNF106, RALBP1, PGRMC1, DHX30, BCL11B, TAF6L, ZNF384, TMX2, GTPBP4, OSBPL3, MPP1, RAB8B, SUMO1, ARHGAP17, EMG1, ZNHIT6, PGAM1, NOB1, CKAP2, HERC2, TWF1, RPL4, STMN1, WDR43, MED14, EIF6, TTC33, CCDC88C, TRUB1, SIN3A, HEATR3, ANKRD10, STX10, UNG, AKT2, TRIM56, XRCC6, KCTD5, H1-5, PSMC3, RESF1, UTRN, MAP1S, SGO2, IRF2BP1, GAPVD1, ZNHIT2, PQBP1, C12orf43, MYH10, UPF1, PFKFB3, NFRKB, DCK, PLEC, ARID4B, GRK2, DNAJC5, PRKCA, TSC22D4, RICTOR, ZNF428, NONO, CSPP1, MCM7, RBM5, INTS3, H1-4, NEK9, HNRNPA3, AKAP8, PSMA5, ATAD2, SRRM1, PPIL4, TTC4, MEX3C, RNF168, LMO7, BICD2, RPL24, RTN4, SNRNP70, MBP, USP10, SZRD1, HP1BP3, PRKAR2A, SKA3, TP53BP1, RPS6, HMGCS1, SETD1A, FAM169A, BCAS3, LRCH1, EXOC4, PAICS, GRK6, TEX2, CLCC1, DIP2B, HMCES, COPA, NOC3L, DHX16, DDX23, PDLIM1, ZNF280C, PRR11, SP110, BMS1, ESPL1, SF1, GFPT1, BMP2K, DOCK7, UBR1, ZNF326, RMC1, FCHO1, NIPBL, BLVRA, PRKCD, PATL1, SASH3, TWF2, SH3PXD2B, CHMP7, RAVER1, AGAP2, TTK, TOMM34, NOPCHAP1, DIDO1, RPS6KA3, LEMD3, VPS26B, FLII, ERH, MOCS2, PECAM1, VPS4B, CHEK2, NUP210, CIT, RPRD2, SMN1, STIP1, ITSN2, IQGAP2, CAST, PJA2, LRRFIP2, CCNL1, NFATC1, CHCHD6, ITPR1, KIF5B, CABIN1, MYH9, NBN, CDK5, RUSF1, RBMX, FKBP3, NUP107, RPL18, CDCA8, COMT, MASTL, PRPF38B, RPS3, CDCA7L, MED1, PARG, MSN, RAI1, CEP350, PAK1, PIP4K2A, VDAC2, ZNF280D, RPA1, NCAPG, ENO1, LRCH4, WDR33, UTP3, RPTOR, UBR5, GOLGA4, CCDC86, ADD3, HSP90AB1, ATAD2B, MIA2, TCF3, LATS1, SLIRP, TIMELESS, MBD3, MIOS, AMBRA1, CAMKK2, SLC39A8, HAT1, GOLGA5, ANKRD17, EEF1B2, ITPRID2, PAK4, WDR26, PSMA2, BNIP3L, CUX1, RPAIN, SMARCAD1, CARMIL2, HNRNPDL, BUB3, EIF3F, WASHC2C, KNL1, PHC3, CCP110, ZNRF2, TASOR2, EFHD2, POLR2A, RSF1, MON2, BAG3, RAP1GAP2, ARHGAP19, RYBP, LTV1, VPS13C, BORCS5, LIMD1, KIF23, LEMD2, GPATCH8, DDA1, RBM12B, SART1, SPN, PSMC1, ZEB1, TBC1D1, NUFIP2, KPNA4, TRAF4, KLC4, SMARCA2, SIRT1, YIF1B, DPYSL2, DGCR8, ALYREF, TNRC6B, WASF2, SDAD1, ARRB1, MIS18BP1, EIF4G3, PGM1, CDK12, SNX1, CEP135, CDK9, NSF, ZRANB2, ARHGEF6, BAZ2A, KMT2A, RSRC2, RBM15, RABGGTB, TP53RK, PKN2, DPF2, U2SURP, MAVS, MICAL3, FOXK2, MIER1, DNAJC2, KPNB1, AFF4, MORC3, LRCH3, NEDD1, SUPT6H, NOLC1, USP14, CEP72, SSB, TTC28, IRF2BPL, MRTFB, ZMYM4, SLC4A1AP, KDM5A, RNF169, SPTBN2, TBC1D15, SIT1, RFX7, SLTM, CREBBP, ENSA, FUBP3, NTHL1, MRPL46, RANBP2, NDRG3, WDR70, OSBPL11, SENP7, SMG6, RNF113A, RLIM, SON, NUCLEOLIN, MARCKSL1, PSMA4, PCM1, NT5C, DPH2, CENPB, GATAD2A, DHX57, TSSC4, STT3B, ATP6V0A2, TTF2, SNIP1, USO1, CIZ1, CCDC93, SPAG5, KPNA3, RGS14, CD2BP2, EXOC1, DOCK11, SRA1, MYCBP2, RFC3, SLC3A2, TACC3, HNRNPA2B1, SMG9, POLA1, VCPIP1, IGF2BP1, ARFGEF2, GDAP1, HNRNPD, ARPC1B, ORC2, BRD1, RFX1, CELF1, ZNF318, GIGYF2, POGZ, H1-2, TSG101, DMAP1, AP3B1, TMPO, SMARCA5, ANKS1A, RSL1D1, MAML1, TAF7, USP24, CCDC137, SMG8, NOSIP, TCOF1, TCEA1, USP7, ADSL, PDCL3, MTMR6, TKT, BAP1, EIF4A3, IKZF2, TRMT5, MADD, EML3, BYSL, DDX20, OBI1, RNF14, ERBIN, MCM6, CWC25, LRRC47, MICALL1, LRWD1, MKI67, ZNF24, DDI2, BUB1, NAF1, MGA, YRDC, ESYT1, NUDC, NOC2L, SCRN2, HJURP, SMYD3, LYSMD2, CDC40, HEBP2, H1-3, SSRP1, KAT7, USP39, KIF22, PDCD4, CAMK4, SUPT16H, SCAP, ZFYVE19, KLC2, ZKSCAN1, NFKB2, ARFGEF1, PPP6R3, CXorf38, TNFAIP3, SV2A, AHNAK, PSMB10, BIN2, RLF, CASKIN2, PHIP, BAZ1B, CRTC2, ARGLU1, SSH2, FNTB, ATAD5, ESYT2, CDK13, MTMR3, NASP, DDX21, CDK2, CHD8, SNX12, TBC1D4, PTPRCAP, LARP1, RNASEH2C, ARMCX3, EXOC2, TPM4, CD2AP, BAZ1A, BRD3, ADAM10, PACSIN3, RPL12, SGTA, DFFA, UBAP1, ACTR8, WDR47, HDAC7, FLI1, ZNF592, EEF2, HNRNPH3, ZNF148, SUPT5H, FSAF1, LIG1, CAPZA2, DCP1B, YTHDF2, DCUN1D5, RAB11FIP1, SLC12A2, LARS1, TRAPPC9, DMXL2, PDLIM2, TCF20, NUP155, RNPC3, NOP56, PRKCH, WAS, ZYX, NCBP1, CENPF, DEK, CFL1, SCAMP3, PTPRC, RANGAP1, SMC3, SHC1, RPAP1, EAF1, PPFIA3, RNF126, SUZ12, CDCA7, WRNIP1, CHEK1, THOC6, KDM2A, RETREG3, DDX3X, THRAP3, MPST, STAT5B, CBX5, POLD3, RAB8A, PRKAR2B, LARP7, DDX59, HMGA1, TTF1, FAM120A, CASP8AP2, ZC3H15, USP8, NUP93, TAGLN2, SRSF5, PLRG1, HNRNPF, COASY, ERICH1, EP400, MTFR1L, C9orf78, MCMBP, CHAMP1, PALM2AKAP2, ELL, DIS3L2, NUP50, SSBP2, NFATC2, SLU7, ZC3H18, FASN, L3MBTL2, GEMIN5, RNF214, MPZL1, PRRC2A, BCLAF1, NOP14, RTF1, SIN3B, SF3B1, NUP188, PTPRA, RPRD1B, KDM1A, CEP76, PLEKHF1, HMMR, PHF3, CHMP2B, CNP, CANX, HSPA4, CTNNB1, FLOT1, NEK1, ANO6, ACOX1, XRN2, CCDC124, MAX, AKAP1, SENP1, USP16, ARHGAP30, ANXA1, SRFBP1, H1-10, SLBP, SDE2, PPFIA1, NFATC3, UHRF1, ANKLE2, RPS20, NSFL1C, PHF8, TJAP1, CWC22, PSIP1, LIG3, STK10, SAP30, BUB1B, TMEM201, SETD2, PPP4R2, GTSE1, EIF2AK4, GSK3B, GAS2L1, LARP4, OSBPL9, NCAPH2, GATAD2B, NRDC, NFKB1, SCRIB, NOM1, RNF20, DENR, MICAL1, RALY, THEMIS, NCK1, PTDSS1, SAFB2, ATAT1, NUP88, CAPZA1, SCFD1, L3MBTL3, GPALPP1, HIRIP3, ATP13A1, ASF1B, GPKOW, STUB1, NPAT, DDX51, DHX29, TRIP12, POLA2, KPNA2, ABCE1, USP47, DECR2, EPS15L1, MAP2K7, EHD4, TAF9, BUD13, NOP2, TFAP4, UBR4, TRMT10A, ELMO1, CORO7, IRF2BP2, PSMG1, CNDP2, NHERF1, EMD, CCAR2, SLX9, NELFB, CDCA3, LARP4B, SPAG9, ARHGAP1, MTMR14, TOP2A, HAUS7, NRBP1, CENPQ, FERMT3, ECT2, BOD1L1, PALLD, TMEM209, RPLP2, CD7, NCBP3, DAXX, PPP2R5D, MEPCE, MFAP1, PARN, CCDC82, TDP1, PPP1R9B, KANSL1, AKAP11, METTL16, CDC23, DSG2, ALDOA, SURF6, KTN1, LUC7L, SH3KBP1, CDK17, DYRK1A, SLAIN2, NFX1, EEF2K, CARHSP1, AKAP17A, CEP152, UNC45A, STX7, PRKRA, DTX3L, SET, CLSPN, RNPEP, UHRF2, EPB41L2, PWP1, POLD2, JARID2, HSPA8, JMJD1C, ETS1, TAF3, MYEF2, SRP72, KAT8, CCT2, HECTD4, SACS, TLN1, PABPC1, RAD54L2, MPHOSPH8, SAP30BP, ANAPC1, ZC3H11A, IWS1, PPP1R12A, ATPAF1, RSBN1L, STIM1, EIF2A, RABGAP1, MED13L, RRP8, MAP3K2, HEATR5B, PUM2, NECTIN1, ARID1B, NAA10, RIC8A, NOP58, IQGAP1, CPSF7, NF1, RBM34, EXOSC9, ETV6, CTR9, SGPP1, BRAT1, SF3A1, HIRA, USP42, SNAPIN, PHF2, LCK, SNRNP200, TOMM70, NAA30, PHF6, C1orf35, RIOK2, PGRMC2, ZMYM2, ARL6IP4, SIX6, PCNP, FBL, ITK, ZBTB7A, TERF2IP, RRAGC, RRP1, UBE2O, HMGN1, KBTBD11, LUZP1, CRTC3, PRPF3, TBC1D10B, KNOP1, HSPA14, MINK1, HACD3, CBX8, EPRS1, RAD21, MAGED2, TMEM87A, RBM15B, PRPF31, JADE1, PPP1R10, SORBS3, ALDOC, VIM, THOC5, FSD1, ZMYM3, ARHGAP5, PANK2, APBB1IP, DCAF8
Column: mmc3.xlsx-S2-6-Unnamed_2

Genes (543): SYNRG, ZEB1, PSMB10, GPATCH8, MAP3K2, ANKRD17, RAF1, BORCS6, CEP350, CWF19L2, RPL24, APBB1IP, SFPQ, PUM2, SCD, SACS, MYO18A, GRK3, ZNF609, RNPC3, MPP1, SENP3, THRAP3, NR2C2, TBC1D15, CXCR4, DOCK11, YTHDF2, NFATC1, H1-3, BORCS5, CTDSPL2, DDB2, GRIPAP1, FNTB, PIK3R4, UNK, BRPF1, N4BP1, ENAH, DFFA, NRDC, DLGAP5, TMED8, NCK1, L3MBTL2, C1orf35, CD99, ZC3H18, UIMC1, DUT, JADE1, ATRX, CAD, WAS, MORC3, MEX3C, SNAP23, VPS26B, CD2AP, ZNF318, MTMR14, LCK, RPAIN, GDAP1, CCDC93, TRAF4, FAM169A, FKBP15, EIF4B, KDM5A, SMG8, TNRC6C, RESF1, KNL1, ALYREF, GAS7, RREB1, NFATC3, PPM1H, SLC12A2, AKAP11, HNRNPD, SUPT5H, PRR11, NASP, TXNRD3, TPI1, TSLIG2, NFKB2, HEATR6, PTDSS2, CDC5L, TEX2, PLRG1, CLSPN, NONO, LBR, MCM2, PSMC1, ZRANB2, TOP2A, PFKFB3, PTPRA, ZC3H11A, VPS13C, ARMCX3, C1orf52, WAPL, HP1BP3, PPP2R5D, PKN2, PANK4, NOC3L, PRKRA, SBF1, LUC7L2, UBA6, MRPL46, TCP1, PABPC1, SAFB2, SAP30BP, RAB7A, ZFYVE16, CARMIL2, HEATR5B, POU2F1, EPB41L2, STK10, CTDP1, STX7, ITGB1, ARHGEF6, ARHGAP19, ANAPC2, FCHO1, RBBP6, PLEKHF1, DCTN4, LARP1, SON, CFAP410, MICAL1, TUT4, PI4KB, VDAC2, GRAP2, TSSC4, SIPA1L1, PRKD2, LAMTOR1, OTUD4, VIM, ERCC6L, OCIAD1, NFRKB, SAMSN1, VCPIP1, CDK13, BOD1L1, FLI1, KAT8, LARP1B, CDC20, DIP2B, ITPRID2, IRF2BPL, ARHGAP15, RBM14, RGS14, RAVER1, MICALL1, CEP43, ERBIN, ZFYVE19, PHIP, PBK, MAFK, EFHD2, MFAP1, ITPR1, RCSD1, BCL2L12, EAF1, SURF6, SAP30, CCDC9, SLC12A7, ZNF24, MDC1, ANKRD10, AHCTF1, STIM1, MKI67, NOLC1, TAF9, EHBP1L1, OSBP, KHSRP, DPYSL2, SERBP1, WASF2, UBE4B, CUEDC2, PHF3, KIF4A, SETD2, MIOS, RAB8A, SPEN, GEMIN5, PRRC2C, BIN2, EIF4ENIF1, HMCES, ZNF217, SENP7, KIF13B, TDRD3, CBX4, GORASP2, UBXN7, DCP1B, PRKDC, STUB1, ITSN2, CASP8AP2, PLEKHA5, SET, RPS6KB1, PAK4, DOCK2, ZZEF1, HTATSF1, GTF3C2, KDM2B, TPM4, GAS2L1, ESYT2, TP53I11, BCAS3, TPR, MTREX, TLE4, ZBTB21, ADNP, KCTD5, CASKIN2, TBC1D10B, CARHSP1, STX10, NF1, MASTL, ARPP21, PEA15, REPIN1, ZYX, TRMT5, NCAPH2, FNBP1L, CNDP2, LUC7L, DDX20, SPAG9, HNRNPA2B1, WDR62, BCL9, PPP4R3A, RANGAP1, TAGLN2, FTSJ3, ARID4A, PRP4K, CRTC3, SRPK1, PDCD4, KLF12, MARCKSL1, PSIP1, CENPE, EPRS1, ASCC3, SKA3, NUP210, PRPF3, EP400, RIF1, TJP2, TSC1, RBM15, ATPAF1, PIP4K2A, SLC39A8, UBE2J1, DLGAP4, RICTOR, PTPN1, DIS3L2, RCOR2, EIF4EBP1, UBR5, MAP2K7, PALLD, PTPN6, TSG101, ARHGAP30, RPTOR, MED13L, RANBP2, RABGAP1, MTFR1L, POM121, SASH3, RALY, ARFGEF2, SNX2, CKAP2, SRA1, PPFIA3, XRCC1, SCRIB, WDR74, ARFIP1, EIF3A, PPFIA1, ZBTB7A, BUB1B, EEF2, RSF1, RAP1GAP, LUZP1, PHF2, KMT2A, PANK2, SEC31A, PURA, CEP152, ZFC3H1, PALM2AKAP2, TBC1D1, KNOP1, IQGAP2, GYS1, RPS6, PBXIP1, BRIP1, TBC1D9B, NUP98, ATP11B, IWS1, CNOT2, SBNO1, CABIN1, CDK9, RRP15, LMNB1, RAD18, ALDOA, RBM17, ANKS1A, CCDC82, EDC4, CCT3, SKP2, CTR9, DPF2, DENND4A, THOC6, SNX1, RRP1B, DDX3X, FOXJ3, H1-5, NPAT, MIA2, AFF4, PAG1, MYH10, RLIM, H1-4, DDI2, ZNF592, TFAM, WDHD1, CD3E, ARHGEF2, ADAM10, CIAPIN1, PRRC2B, BPTF, EMD, H1-10, RRP8, CC2D1A, FTH1, NFATC2, PRPF38B, CENPQ, HDGF, PGRMC2, EXOC2, SLC1A5, MED1, TAF6L, TSC22D4, CORO7, CAMSAP1, WRNIP1, CCP110, DHCR7, UTP3, ATAD5, CBL, ARPC1B, MBD3, SSH2, ACACA, ETS1, SSB, CDCA3, ANKRD28, MADD, KHDRBS1, CDCA7, TLN1, HIRIP3, RAD54L2, RPS8, PSD4, TP53BP1, ITK, POLA2, PHF14, AGAP2, RAB8B, AMPD2, ARAP1, MRTFB, ESPL1, RNF168, MAP1A, EXOC1, KANSL1, OSBPL11, NEK1, RPS20, PCNT, ATAD2, CLASP2, DIDO1, PRKAR2B, PPP1R7, CHTF18, HERC2, TMEM201, ZC3H13, CLCC1, CNOT12, SRCAP, MTMR3, CDK17, LIG1, NBEAL2, RBM8A, UBAP1, XAF1, ANKRD52, RB1CC1, CCDC88C, RALBP1, PRKAA1, SMG6, ABCE1, CCAR2, CAP1, HDAC7, LRCH3, MSL2, ARK2N, TBC1D5, TRIM56, CHEK2, TJAP1, VRK3, PLEKHF2, SF3B1, CCDC97, PBX2, DDX21, JPT1, EEFSEC, TMUB1, MED14, KIF22, MEX3A, FUNDC2, POLA1, CLTC, TAOK1, CDK12, CBX8, HSP90AB1, DSG2, SCAMP3, IQGAP1, PAK1, SPN, MBP, MAPK1, JARID2, ADD3, TRIM28, IRF2BP1, ARHGEF1, NTHL1, REXO4, TFIP11, GTF3C4, HECTD4, GPKOW, USP24, TAF3, TBC1D4, PHF6, PAICS, EXOC4, THOC5, ARID3A, PLEKHA2, SZRD1, SGTA, NCAPD3, EML3, LATS1, FBXO4, NDE1, MIS18BP1, CHAMP1, RSBN1L, PTPN7, DIAPH1, GSTP1
Column: mmc3.xlsx-S2-7-Unnamed_3

Paper: PMC5289937
